Paper: PMC12632815
Source: Rummagene, which extracts columns of genes from supplementary tables. Genes are given as human symbols even where the study used another organism, and not in the table's order.

Column: media-1.xlsx-Table_S8-Unnamed_1; media-1.xlsx-Table_S8-Unnamed_2
Genes (100): ABCB5, ACAT2, ACVR1, ADAMTS6, ADGRV1, ANKFN1, AQP4, ARID1B, ATP1A2, ATP1B2, BCL11B, BMPR1B, CADPS, CCDC88A, CELF4, CNTNAP5, CSMD1, CSMD3, CST3, CTNNA2, CTNNA3, DACH1, DBI, DCLK2, DCX, DLGAP1, DLX1, DLX5, DPP10, DPP6, DTNA, EGFR, EPB41L3, ERBB4, ERC2, ETV1, FABP7, FBN2, FDPS, FRY, GAD1, GRID2, GRM3, HMGCS1, IDI1, INA, KALRN, KAT6B, KIRREL3, LGALS3, LRIG1, LRP1B, LRRC4C, LRRTM3, LRRTM4, METAP1D, MMD2, MSRA, MTSS1, MYO10, NAV3, NCAM1, NCAM2, NEGR1, NMNAT2, NPAS3, NRXN1, NRXN3, PCDH9, PDE4D, PDZRN3, PHYHIPL, PLCG2, PLEKHH2, PLPP3, PLS3, PON2, PRKCA, PSAT1, QKI, RFX4, RIPOR2, SCD, SDC3, SDK2, SEMA5A, SH3BGRL3, SLC1A3, SLC4A4, SPARCL1, SPON1, SYNPR, TFPI, TM7SF2, TOX3, TTYH1, TUBB3, VEPH1, ZEB2, ZFP36L1

Column: media-1.xlsx-Table_S9-Unnamed_1; media-1.xlsx-Table_S9-Unnamed_2
Genes (148): ACVR2B, ADAM9, ADCY2, ADGRV1, AHCYL1, AK1, ANK3, ANOS1, ANXA2, ANXA5, AQP4, ARK2C, ARL4C, ARX, ATP1B2, ATP6V0C, BBOX1, CACNA2D1, CCND2, CD36, CD9, CDK2AP1, CELF4, CETN2, CMTM8, CNN3, COL2A1, COL4A1, CRABP1, CRISPLD1, CRMP1, CSRP2, CST3, DACH2, DCX, DPYSL3, DTNA, EFHD1, EFNB3, EGLN3, ELAVL2, ELAVL3, ELAVL4, EVA1C, FABP5, FABP7, FBLN5, FNBP1L, FOS, FOXA1, FOXA2, FOXP1, GABBR2, GLIPR2, GLUD1, GNG3, GPC2, H2AJ, H4C3, HES1, HMGCS1, HOXA5, HOXB5, INA, IQGAP2, ITGB1, ITM2C, ITPR2, KCNG1, KCNN3, KIF5C, KLC1, KLHDC8B, LGALS1, LIMCH1, LRIG1, MAP1B, MEIS2, MPC1, MTHFD2L, NKX6-2, NME2, NPC2, NRXN1, NTN1, NTRK2, OLFM1, P4HA1, PAK3, PGM2L1, PI16, PLOD2, PLTP, PMP2, PON2, POU2F2, POU3F1, POU3F2, PRDX6, PRKAR2B, PSAT1, RAB3A, RAB3C, RAI14, RBFOX2, RERE, REXO2, RFX4, RGMA, RPE65, RTN1, SBK1, SCD, SCG5, SERPINB6, SERPINI1, SEZ6L2, SHH, SIPA1L2, SLC1A3, SLC4A4, SLIT1, SLIT2, SOX11, SOX4, SPARC, SPARCL1, SPON1, SULF1, TAGLN2, TAGLN3, TFPI, THSD7A, TIMP3, TLE4, TMEM47, TNC, TPPP3, TSC22D4, TTYH1, TUBB, TUBB3, UNCX, VEPH1, WLS, YBX3, ZFP36L1, ZFP36L2

Column: media-1.xlsx-Table_S10-Unnamed_3; media-1.xlsx-Table_S10-Unnamed_4; media-1.xlsx-Table_S10-Unnamed_5
Genes (100): AEBP1, ANK2, ANK3, ANXA1, ANXA2, ANXA5, ARAP2, ARHGEF5, ARPC1B, BMP1, CAPG, CCNG1, CD63, CD81, CELF4, CHGB, COL4A2, COX6B2, CRIP2, CRMP1, CTSB, CTSD, DCC, DCX, DPYSL3, DPYSL4, DPYSL5, EBF1, EBF3, ELAVL2, ELAVL3, ELAVL4, EPB41, ESD, FBLN2, FLNB, GGCT, GNG3, GSN, GSTO1, HMGA2, INA, ITGA6, ITM2B, KIF5C, KLC1, LGALS1, LHX1, LMNA, MAP1B, MAP2, MAPT, MEIS2, MMP2, MYOF, NCAM1, NHLH2, NID1, NOVA2, NRXN3, OLFM1, PAK3, PERP, PLEC, PLK2, POU2F2, POU3F2, PPFIBP1, RAB3A, RAB6B, RGMB, RHOC, RNASEK, RTN1, RUFY3, RUNX1, SAT1, SCRT1, SCRT2, SERPINB6, SERPINE2, SLC20A1, SLC6A6, SOX11, SOX4, SYT11, TAGLN3, TES, TGFB1, THSD7A, TIMP1, TIMP2, TP53I11, TSPO, TSPYL4, TUBA1A, TUBB2B, TUBB3, UNC5B, VAMP8

Column: media-1.xlsx-Table_S11-Table_S11_Shared_enriched_genes_between_converged_CEPsh_astrocytes_and_mammalian_astrocytes; media-1.xlsx-Table_S11-Unnamed_1
Genes (24): ADCY2, ADD3, AK1, AQP4, ATP1A2, ATP1B2, CANX, CST3, EFNB3, FAT1, GLUL, GULP1, HSD17B12, LGALS3, LRRC4C, NEGR1, NOTCH2, P4HA1, PRKD1, RORA, SLIT1, SLIT2, TMEM47, TPPP3

Column: media-1.xlsx-Table_S11-Unnamed_11
Genes (34): ADCY2, ADD3, AK1, AKR1B10, AQP4, ATP1A2, ATP1B2, CANX, CST3, CYB5A, EFNB3, FAT1, FLNB, FLNC, GLUL, GULP1, H2AJ, HSD17B12, LGALS3, LMNA, LRRC4C, MBNL1, NEGR1, NOTCH2, P4HA1, PERP, PLEC, PRKD1, RORA, SLIT1, SLIT2, TMEM47, TPPP3, UNC5B

Column: media-1.xlsx-Table_S12-Unnamed_3
Genes (632): AHCTF1, ARID1A, ARID1B, ARID2, ARID4A, ARID4B, ARID5A, ARID5B, ARNT, ARNT2, ARX, ASCL1, ASCL2, ASCL4, ATF1, ATF2, ATF6, ATF6B, ATF7, ATF7-NPFF, ATG4A, ATG4B, ATG4C, ATG4D, ATN1, ATOH1, ATOH7, BARHL1, BARHL2, BAZ1A, BAZ1B, BAZ2A, BAZ2B, BCL6, BCL6B, BDP1, BHLHE22, BHLHE23, BPTF, CCDC124, CDC14A, CDC14B, CDC5L, CEBPA, CEBPB, CEBPD, CEBPE, CEBPG, CEBPZ, CEP250, CHD6, CHD7, CHD8, CHD9, CRAMP1, CREB1, CREB3, CREB3L1, CREB3L2, CREB3L3, CREB3L4, CREB5, CREM, CROCC, CROCC2, CTNNB1, CUX1, CUX2, DBP, DLX1, DLX2, DLX3, DLX4, DLX5, DLX6, DMAP1, DNAJC1, DNAJC2, DNAJC21, DNTTIP1, DPF1, DPF2, DPF3, DRAP1, DUSP23, E2F2, E2F3, E2F4, E2F5, E2F7, E2F8, E4F1, EDF1, EEA1, EGR1, EGR2, EGR3, EGR4, EPAS1, FIZ1, FOXK1, FOXK2, FOXO1, FOXO3, FOXO4, FOXO6, FOXP1, FOXP2, FOXP3, FOXP4, FOXQ1, FYCO1, GATA1, GATA2, GATA3, GATA4, GATA5, GATA6, GLI4, GMEB1, GMEB2, GRHL1, GRHL2, GRHL3, HIF1A, HIF3A, HINFP, HIVEP1, HIVEP2, HIVEP3, HLF, HMGA2, HMGB1, HMGB2, HMGB3, HMGB4, HMMR, HMX1, HMX2, HMX3, HNF4A, HNF4G, HSF1, HSF2, HSF4, INSM1, INSM2, IRX1, IRX2, IRX3, IRX4, IRX5, IRX6, ISL1, ISL2, JARID2, JUP, KDM5A, KDM5B, KDM5C, KDM5D, KIN, KLF10, KLF11, KLF13, KLF14, KLF16, KLF9, KMT2C, KMT2D, LEF1, LIN28A, LIN28B, LIN54, LMNA, LMNB1, LMNB2, LMNTD1, LOC102724594, MAX, MAZ, MBNL1, MBNL2, MBNL3, MECOM, MEIS1, MEIS2, MEIS3, MIER1, MIER2, MIER3, MITF, MIXL1, MKRN1, MKRN2, MKRN3, MKX, MLX, MLXIP, MLXIPL, MTA1, MTA2, MTA3, MYNN, MYRF, MYRFL, MYT1, MYT1L, NACA, NACA2, NACAD, NCOR1, NCOR2, NEUROG1, NEUROG2, NEUROG3, NFE2, NFE2L1, NFE2L2, NFE2L3, NFIA, NFIB, NFIC, NFIL3, NFIX, NFX1, NFYA, NFYB, NFYC, NKX2-2, NKX2-3, NKX2-6, NKX2-8, NPAS1, NPAS2, NPAS3, NR1I2, NR3C2, NR4A1, NR4A2, NR4A3, NR5A1, NR5A2, NR6A1, OLIG1, OLIG2, OLIG3, ONECUT1, ONECUT2, ONECUT3, PAX2, PAX5, PAX6, PAX8, PBRM1, PBX1, PBX2, PBX3, PBX4, PHACTR1, PHACTR2, PHACTR3, PHACTR4, PIAS1, PIAS2, PIAS3, PIAS4, PKNOX1, PKNOX2, POGK, POGZ, PPARA, PPARD, PPARG, PRDM1, PRDM5, PROP1, PROX1, PROX2, PRRX1, PRRX2, RAD54L2, RARA, RARB, RARG, RBAK, RBPJ, RBPJL, RBSN, RCOR1, RCOR2, RCOR3, REPIN1, RERE, REST, RFX1, RFX2, RFX3, RFX4, RFX6, RMDN2, RMDN3, RNF113A, RNF113B, RORA, RORB, RORC, RPS13, RUFY4, RXRA, RXRG, SEBOX, SETDB1, SETDB2, SF3A2, SH3BP5, SH3BP5L, SIM1, SIM2, SIX1, SIX2, SIX3, SIX6, SLC35H1, SMAD4, SMARCA1, SMARCA5, SMARCC1, SMARCC2, SMARCE1, SMC4, SNAPC1, SNAPC4, SOX1, SOX11, SOX12, SOX13, SOX14, SOX17, SOX18, SOX2, SOX21, SOX3, SOX30, SOX4, SOX5, SOX6, SOX7, SP1, SP2, SP3, SP4, SP5, SP6, SP7, SP8, SP9, SSRP1, ST18, STOX1, STOX2, TADA2B, TBP, TBPL1, TBPL2, TBX19, TBX2, TBX3, TBX6, TBXT, TCF12, TCF3, TCF4, TCF7, TCF7L1, TCF7L2, TCOF1, TEAD1, TEAD2, TEAD3, TEAD4, TEF, TESMIN, TFAM, TFDP1, TFDP2, TFDP3, TFE3, TFEB, TFEC, TOX, TOX2, TOX3, TOX4, TRPS1, TSC22D3, TSC22D4, TUT4, TUT7, TWIST1, TWIST2, U2AF1, U2AF1L4, UBXN1, VPS72, WT1, XBP1, YBX1, YBX2, YBX3, ZBED1, ZBED4, ZBED6, ZBTB11, ZBTB12, ZBTB14, ZBTB20, ZBTB24, ZBTB26, ZBTB34, ZBTB37, ZBTB43, ZBTB45, ZBTB6, ZBTB7A, ZBTB7B, ZBTB7C, ZBTB9, ZC3H10, ZC3H15, ZC3H4, ZC3H6, ZC3H8, ZDHHC12, ZDHHC13, ZDHHC15, ZDHHC16, ZDHHC17, ZDHHC19, ZDHHC2, ZDHHC20, ZDHHC22, ZDHHC24, ZDHHC3, ZDHHC6, ZDHHC7, ZFAND5, ZFAND6, ZFAT, ZFHX2, ZFHX3, ZFHX4, ZFP1, ZFP30, ZFP37, ZFP57, ZFP64, ZFP69, ZFP69B, ZFP92, ZFX, ZFY, ZGPAT, ZHX2, ZIC1, ZIC2, ZIC3, ZIC4, ZIC5, ZIK1, ZIM2, ZKSCAN1, ZKSCAN2, ZKSCAN3, ZKSCAN4, ZKSCAN8, ZMAT2, ZMIZ1, ZMIZ2, ZNF10, ZNF100, ZNF101, ZNF12, ZNF124, ZNF135, ZNF138, ZNF140, ZNF142, ZNF146, ZNF157, ZNF177, ZNF180, ZNF182, ZNF19, ZNF195, ZNF2, ZNF205, ZNF214, ZNF215, ZNF222, ZNF229, ZNF230, ZNF239, ZNF248, ZNF25, ZNF253, ZNF26, ZNF260, ZNF274, ZNF275, ZNF277, ZNF280A, ZNF280B, ZNF280C, ZNF280D, ZNF3, ZNF300, ZNF317, ZNF319, ZNF324, ZNF329, ZNF334, ZNF335, ZNF33A, ZNF33B, ZNF350, ZNF37A, ZNF382, ZNF383, ZNF391, ZNF423, ZNF430, ZNF432, ZNF460, ZNF462, ZNF467, ZNF473, ZNF479, ZNF48, ZNF485, ZNF486, ZNF487, ZNF501, ZNF506, ZNF507, ZNF510, ZNF513, ZNF514, ZNF517, ZNF521, ZNF525, ZNF544, ZNF547, ZNF550, ZNF557, ZNF558, ZNF559, ZNF561, ZNF562, ZNF566, ZNF567, ZNF577, ZNF579, ZNF582, ZNF584, ZNF585B, ZNF586, ZNF589, ZNF596, ZNF597, ZNF605, ZNF606, ZNF610, ZNF615, ZNF620, ZNF621, ZNF625, ZNF627, ZNF628, ZNF630, ZNF641, ZNF648, ZNF649, ZNF66, ZNF660, ZNF664, ZNF668, ZNF669, ZNF670, ZNF671, ZNF674, ZNF679, ZNF683, ZNF684, ZNF689, ZNF691, ZNF696, ZNF705A, ZNF705B, ZNF705D, ZNF705G, ZNF707, ZNF711, ZNF713, ZNF716, ZNF717, ZNF727, ZNF735, ZNF736, ZNF74, ZNF75A, ZNF75D, ZNF763, ZNF764, ZNF766, ZNF770, ZNF771, ZNF772, ZNF773, ZNF775, ZNF782, ZNF785, ZNF789, ZNF793, ZNF8, ZNF827, ZNF829, ZNF831, ZNF850, ZNF853, ZSCAN10, ZSCAN31

Column: media-1.xlsx-Table_S12-Unnamed_4
Genes (633): AHCTF1, ARID1A, ARID1B, ARID2, ARID4A, ARID4B, ARID5A, ARID5B, ARNT, ARNT2, ARX, ASCL1, ASCL2, ASCL4, ATF1, ATF2, ATF6, ATF6B, ATF7, ATG4A, ATG4B, ATG4C, ATG4D, ATN1, ATOH1, ATOH7, BARHL1, BARHL2, BAZ1A, BAZ1B, BAZ2A, BAZ2B, BCL6, BCL6B, BDP1, BHLHE22, BHLHE23, BPTF, CCDC124, CDC14A, CDC14B, CDC5L, CEBPA, CEBPB, CEBPD, CEBPE, CEBPG, CEBPZ, CEP250, CHD6, CHD7, CHD8, CHD9, CRAMP1, CREB1, CREB3, CREB3L1, CREB3L2, CREB3L3, CREB3L4, CREB5, CREM, CROCC, CROCC2, CTNNB1, CUX1, CUX2, DBP, DLX1, DLX2, DLX3, DLX4, DLX5, DLX6, DMAP1, DNAJC1, DNAJC2, DNAJC21, DNTTIP1, DPF1, DPF2, DPF3, DRAP1, DUSP23, E2F2, E2F3, E2F4, E2F5, E2F7, E2F8, E4F1, EDF1, EEA1, EGR1, EGR2, EGR3, EGR4, EPAS1, FIZ1, FOXK1, FOXK2, FOXO1, FOXO3, FOXO4, FOXO6, FOXP1, FOXP2, FOXP3, FOXP4, FOXQ1, FYCO1, GATA1, GATA2, GATA3, GATA4, GATA5, GATA6, GLI4, GMEB1, GMEB2, GRHL1, GRHL2, GRHL3, HIF1A, HIF3A, HINFP, HIVEP1, HIVEP2, HIVEP3, HLF, HMGA2, HMGB1, HMGB2, HMGB3, HMGB4, HMMR, HMX1, HMX2, HMX3, HNF4A, HNF4G, HSF1, HSF2, HSF4, INSM1, INSM2, IRX1, IRX2, IRX3, IRX4, IRX5, IRX6, ISL1, ISL2, JARID2, JUP, KDM5A, KDM5B, KDM5C, KDM5D, KIN, KLF10, KLF11, KLF13, KLF14, KLF16, KLF9, KMT2C, KMT2D, LEF1, LIN28A, LIN28B, LIN54, LMNA, LMNB1, LMNB2, LMNTD1, LOC102724594, MAX, MAZ, MBNL1, MBNL2, MBNL3, MECOM, MEIS1, MEIS2, MEIS3, MIER1, MIER2, MIER3, MITF, MIXL1, MKRN1, MKRN2, MKRN3, MKX, MLX, MLXIP, MLXIPL, MTA1, MTA2, MTA3, MYNN, MYRF, MYRFL, MYT1, MYT1L, NACA, NACA2, NACAD, NCOR1, NCOR2, NEUROG1, NEUROG2, NEUROG3, NFE2, NFE2L1, NFE2L2, NFE2L3, NFIA, NFIB, NFIC, NFIL3, NFIX, NFX1, NFYA, NFYB, NFYC, NKX2-2, NKX2-3, NKX2-6, NKX2-8, NPAS1, NPAS2, NPAS3, NR1I2, NR3C2, NR4A1, NR4A2, NR4A3, NR5A1, NR5A2, NR6A1, OLIG1, OLIG2, OLIG3, ONECUT1, ONECUT2, ONECUT3, PAX2, PAX5, PAX6, PAX8, PBRM1, PBX1, PBX2, PBX3, PBX4, PHACTR1, PHACTR2, PHACTR3, PHACTR4, PIAS1, PIAS2, PIAS3, PIAS4, PKNOX1, PKNOX2, POGK, POGZ, PPARA, PPARD, PPARG, PRDM1, PRDM5, PROP1, PROX1, PROX2, PRRX1, PRRX2, RAD54L2, RARA, RARB, RARG, RBAK, RBPJ, RBPJL, RBSN, RCOR1, RCOR2, RCOR3, REPIN1, RERE, REST, RFX1, RFX2, RFX3, RFX4, RFX6, RMDN2, RMDN3, RNF113A, RNF113B, RORA, RORB, RORC, RPS13, RUFY4, RXRA, RXRG, SEBOX, SETDB1, SETDB2, SF3A2, SH3BP5, SH3BP5L, SIM1, SIM2, SIX1, SIX2, SIX3, SIX6, SLC35H1, SMAD4, SMARCA1, SMARCA5, SMARCC1, SMARCC2, SMARCE1, SMC4, SNAPC1, SNAPC4, SOX1, SOX11, SOX12, SOX13, SOX14, SOX17, SOX18, SOX2, SOX21, SOX3, SOX30, SOX4, SOX5, SOX6, SOX7, SP1, SP2, SP3, SP4, SP5, SP6, SP7, SP8, SP9, SSRP1, ST18, STOX1, STOX2, TADA2A, TADA2B, TBP, TBPL1, TBPL2, TBX19, TBX2, TBX3, TBX6, TBXT, TCF12, TCF3, TCF4, TCF7, TCF7L1, TCF7L2, TCOF1, TEAD1, TEAD2, TEAD3, TEAD4, TEF, TESMIN, TFAM, TFDP1, TFDP2, TFDP3, TFE3, TFEB, TFEC, TOX, TOX2, TOX3, TOX4, TRPS1, TSC22D3, TSC22D4, TUT4, TUT7, TWIST1, TWIST2, U2AF1, U2AF1L4, UBXN1, VPS72, WT1, XBP1, YBX1, YBX2, YBX3, ZBED1, ZBED4, ZBED6, ZBTB11, ZBTB12, ZBTB14, ZBTB20, ZBTB22, ZBTB24, ZBTB26, ZBTB34, ZBTB37, ZBTB43, ZBTB45, ZBTB6, ZBTB7A, ZBTB7B, ZBTB7C, ZBTB9, ZC3H10, ZC3H15, ZC3H4, ZC3H6, ZC3H8, ZDHHC12, ZDHHC13, ZDHHC15, ZDHHC16, ZDHHC17, ZDHHC19, ZDHHC2, ZDHHC20, ZDHHC22, ZDHHC24, ZDHHC3, ZDHHC6, ZDHHC7, ZFAND5, ZFAND6, ZFAT, ZFHX2, ZFHX3, ZFHX4, ZFP1, ZFP30, ZFP37, ZFP57, ZFP64, ZFP69, ZFP69B, ZFP92, ZFX, ZFY, ZGPAT, ZHX2, ZIC1, ZIC2, ZIC3, ZIC4, ZIC5, ZIK1, ZIM2, ZKSCAN1, ZKSCAN2, ZKSCAN3, ZKSCAN4, ZKSCAN8, ZMAT2, ZMIZ1, ZMIZ2, ZNF10, ZNF100, ZNF101, ZNF12, ZNF124, ZNF135, ZNF138, ZNF140, ZNF142, ZNF146, ZNF157, ZNF177, ZNF180, ZNF182, ZNF19, ZNF195, ZNF2, ZNF205, ZNF214, ZNF215, ZNF222, ZNF229, ZNF230, ZNF239, ZNF248, ZNF25, ZNF253, ZNF26, ZNF260, ZNF274, ZNF275, ZNF277, ZNF280A, ZNF280B, ZNF280C, ZNF280D, ZNF3, ZNF300, ZNF317, ZNF319, ZNF324, ZNF329, ZNF334, ZNF335, ZNF33A, ZNF33B, ZNF350, ZNF37A, ZNF382, ZNF383, ZNF391, ZNF423, ZNF430, ZNF432, ZNF460, ZNF462, ZNF467, ZNF473, ZNF479, ZNF48, ZNF485, ZNF486, ZNF487, ZNF501, ZNF506, ZNF507, ZNF510, ZNF513, ZNF514, ZNF517, ZNF521, ZNF525, ZNF544, ZNF547, ZNF550, ZNF557, ZNF558, ZNF559, ZNF561, ZNF562, ZNF566, ZNF567, ZNF577, ZNF579, ZNF582, ZNF584, ZNF585B, ZNF586, ZNF589, ZNF596, ZNF597, ZNF605, ZNF606, ZNF610, ZNF615, ZNF620, ZNF621, ZNF625, ZNF627, ZNF628, ZNF630, ZNF641, ZNF648, ZNF649, ZNF66, ZNF660, ZNF664, ZNF668, ZNF669, ZNF670, ZNF671, ZNF674, ZNF679, ZNF683, ZNF684, ZNF689, ZNF691, ZNF696, ZNF705A, ZNF705B, ZNF705D, ZNF705G, ZNF707, ZNF711, ZNF713, ZNF716, ZNF717, ZNF727, ZNF735, ZNF736, ZNF74, ZNF75A, ZNF75D, ZNF763, ZNF764, ZNF766, ZNF770, ZNF771, ZNF772, ZNF773, ZNF775, ZNF782, ZNF785, ZNF789, ZNF793, ZNF8, ZNF827, ZNF829, ZNF831, ZNF850, ZNF853, ZSCAN10, ZSCAN31
